Source: Rummagene, which extracts columns of genes from supplementary tables. Genes are given as human symbols even where the study used another organism, and not in the table's order.

Genes (40): SERPINE1 OR51E2 SPOCK1 LCE3D SLC26A4 MARCHF4 OR51E1 COL5A1 TPPP CHD5 CT45A1 NIBAN1 FAM86B2 LSAMP GLI2 PMEPA1 KIAA1549L IL11 VGF CDH4 DHRS2 NPTX1 NOVA2 CORO2B LCE3E U2AF1 LBH FMN2 KIRREL3 WNT7A IGFL1 PADI2 SERF1B SLC44A2 INSYN2B BRINP1 GALNT16 LPAR5 AHNAK2 TGFBR1
Column: mg5c00231_si_001.pdf-4-Gene_ID; mg5c00231_si_001.pdf-4-Gene_Name

Genes (50): NFKB2 NFKBIA BIRC3 RELB CD38 EBI3 RBP4 CXCL8 TCN1 SAA1 BICDL1 GPR37L1 UPK3B NOX1 TNFRSF9 CRISP3 PTAFR CFB SLC2A6 CXCL3 BPIFB1 CREB3L3 SERPINB7 NPHS1 GPR141 MGAM CSF3 LCN2 OR2I1 IKBKE LTB CCL20 COXFA4L3 ADGRE1 DHCR24 CXCL1 C1R CSF1 CLEC4E PI3 CYP2C9 PIGR ICAM1 EFNA1 CCL2 CXCL2 FBXO2 CTSS IL32 SFTPD
Column: mg5c00231_si_001.pdf-5-Gene_ID

Genes (51): TCN1 CXCL3 PI3 DHCR24 SOD2 MGAM TNFRSF9 IKBKE CXCL2 CTSS FBXO2 CYP2C9 RELB LTB NFKBIA SERPINB7 ICAM1 NOX1 CCL2 SFTPD OR2I1 RBP4 CD38 BIRC3 C1R CLEC4E CRISP3 CFB EBI3 UPK3B CSF1 NFKB2 BICDL1 IL32 PIGR ADGRE1 LCN2 NPHS1 SAA1 PTAFR CCL20 GPR37L1 CREB3L3 COXFA4L3 EFNA1 BPIFB1 GPR141 CSF3 CXCL8 SLC2A6 CXCL1
Column: mg5c00231_si_001.pdf-5-Gene_Name

Genes (43): CFHR2 FAIM2 SLPI ATP10B WNT4 S100A4 CD14 ANKRD22 RDH16 SPTSSB NOD2 FGFBP1 NEURL3 TDRD9 AKR1C1 TGM3 CDC42EP5 IRAK2 S100A9 DEFB1 APOD PLA2G4C PTGIR PTGS2 MYO7A HYAL4 NFKBIE CHI3L2 RGCC SLC22A11 OLFM1 TMPRSS4 GBP2 SLC5A1 CYP2B6 MEFV TNF SERPINA5 CCL4 FXYD2 FOXN4 SLC51B CST1
Column: mg5c00231_si_001.pdf-6-ENSG00000111801; mg5c00231_si_001.pdf-6-BTN3A3

Genes (10): VWF HLA-DMA PGLYRP4 HP FBN3 VCAM1 REC114 CD19 ZC3H12D DEGS2
Column: mg5c00231_si_001.pdf-7-ENSG00000088002; mg5c00231_si_001.pdf-7-SULT2B1

Paper: PMC13564150
